Gene lists read by software from the paper's tables and supplementary files (Rummagene). Names were converted to human gene symbols, whatever the organism studied; row order is not kept.

Genes (19): CD55, CD46, CD6, PTPRC, ICAM2, FCGR1A, CD27, ITGB1, SPN, CD59, DPP4, TNFRSF8, CD44, CD5, CD48, ICAM1, CD36, SELL, TFRC
Column: viruses-11-00085.nxml--Host_Protein

Paper: PMC6356245
